Paper: PMC6964217
Source: Rummagene, which extracts columns of genes from supplementary tables. Genes are given as human symbols even where the study used another organism, and not in the table's order.

Column: baz147.nxml--mRNA
Caption: lncRNAs/miRNAs and three pairs of circRNAs/miRNAs associated with specific CVDs, which were provided in **Table 4**  Lists of ternary networksSTAT3BCL2L2caspase-1XBP1PDE4DBCL2/HSP60KLF2FADDBMP10/Nxk2.5HECTD1
Genes (8): PDE4D, BCL2L2, FADD, XBP1, STAT3, CASP1, KLF2, HECTD1
